Paper: PMC6787083
Gene lists read by software from the paper's tables and supplementary files (Rummagene). Names were converted to human gene symbols, whatever the organism studied; row order is not kept.

Column: 41598_2019_50758_MOESM2_ESM.xlsx-ST4-Unnamed_6
Caption: degree of lobular inflammation in the high-fat fasted condition (Fig. 2 and Supplementary Table **ST1**)  Supplementary Tables
Genes (7): EPHX1, CBR1, GSTM5, GSTA4, ADH4, GSTM1, GSTO1

Column: 41598_2019_50758_MOESM2_ESM.xlsx-ST5-Supplementary_table_ST5_Contributing_genes_in_downregulated_metabolic_gene_sets_in_the_low-fat_fed_condition
Caption: degree of lobular inflammation in the high-fat fasted condition (Fig. 2 and Supplementary Table **ST1**)  Supplementary Tables
Genes (34): BDH1, FTCD, PDHA1, ACYP1, PKM, PKLR, ACLY, OXCT1, PLOD3, ST3GAL3, B3GALT1, OGT, ACACB, HMGCS1, ALDH2, HNMT, MDH2, POMT1, GCNT2, HMGCS2, ME1, ALDH1B1, LFNG, ST3GAL6, EOGT, ACAT2, ASPA, ACACA, DLAT, B4GALT1, MAOA, POFUT2, CS, DLD

Column: 41598_2019_50758_MOESM2_ESM.xlsx-ST5-Origin_20180713_20171004_20170908_GSEA_KEGG_Met_incl_genes
Caption: degree of lobular inflammation in the high-fat fasted condition (Fig. 2 and Supplementary Table **ST1**)  Supplementary Tables
Genes (27): ELOVL5, ACAT2, CYCS, ACSL1, HSD17B12, ACACA, ACSL4, ACOX3, ELOVL2, ACOX1, SCD5, ACOT1, ELOVL6, ACACB, ACSL5, BPNT2, TST, SCD, ACADL, ETHE1, FADS1, FASN, ACOT7, PAPSS2, FADS2, MPST, ACOT4

Column: 41598_2019_50758_MOESM2_ESM.xlsx-ST6-Supplementary_table_ST6_Contributing_genes_in_metabolic_gene_sets_in_the_high-fat_fasted_condition
Caption: degree of lobular inflammation in the high-fat fasted condition (Fig. 2 and Supplementary Table **ST1**)  Supplementary Tables
Genes (81): UQCR10, NDUFS7, COX5A, AKR1D1, CYP7A1, ATP5PF, ATP5PB, GSTM1, NDUFV3, CYP2E1, GPX1, GPX4, NDUFV1, NDUFS2, GSTK1, NDUFB10, ATP6V1C1, CYP1A2, ATP6V1A, GSTT1, NDUFC2, ATP6V1D, NDUFA6, MT-CO2, PPA2, UQCRQ, GSTM2, NDUFA11, GSTA3, NDUFA3, MGST3, UQCR11, SRD5A3, COX6B1, ATP5F1B, SDHA, GCLC, COX7A2, CYP17A1, NDUFB6, NDUFV2, HSD11B1, NDUFB11, NDUFA12, COX6A1, MT-ND1, ATP5MG, ATP6V0B, GSTM3, COX4I1, ODC1, NDUFS6, ADH4, COX7B, UQCRB, NDUFA7, ATP5F1A, ATP5MC1, ATP5F1E, ATP5PD, EPHX1, ATP5MF, NDUFB9, CBR1, GSTO1, NDUFA1, LHPP, IDH2, SRD5A1, ATP6V1G1, GSTA2, TXNDC12, CYC1, ATP6V0A1, GGT6, TCIRG1, NDUFS1, GSTA4, MT-CO3, COX8A, ATP5F1D

Column: 41598_2019_50758_MOESM2_ESM.xlsx-ST6-Unnamed_6
Caption: degree of lobular inflammation in the high-fat fasted condition (Fig. 2 and Supplementary Table **ST1**)  Supplementary Tables
Genes (99): NDUFA7, PECR, GSTA4, CYP2U1, GSTA2, PHPT1, NDUFB6, GSTA3, PARP10, DLAT, CYB5R3, NDUFS7, PDHB, ASPDH, NDUFS6, GSTM3, NDUFV2, NDUFC2, NDUFS2, BCKDHA, NADSYN1, CYP1A2, ADH4, CYP4B1, SIRT1, CYP2E1, TECR, TM7SF2, FASN, DHRS3, CYP2R1, GSTK1, PARP1, AKR1A1, CYP17A1, SRD5A1, NDUFA3, PDHA1, MGST3, MICAL3, ADO, DCXR, NADK, GGT6, HPGD, PARP12, NADK2, SIRT3, HSD17B4, CYP39A1, ALDH6A1, ALDH4A1, NMNAT1, SIRT7, FMO4, AKR1D1, ALDH1A1, IDH2, NDUFA12, HSD3B7, NQO1, SRD5A3, ALDH1L1, PRODH, NDUFB9, GFUS, ALDH3A2, ME1, MAOA, GSTM2, GSTT1, ENOX2, STEAP2, CSAD, MTHFD1, IDH3G, NDUFA11, ALDH7A1, NDUFB11, BLVRB, CBR1, ENPP1, IDH3B, TXNRD3, HSD11B1, NDUFS1, GSTM1, NDUFV3, IDH1, PARP4, CRYL1, ENPP3, FMO1, NDUFB10, AOX1, SIRT2, NDUFV1, NDUFA6, CRYZ

Column: 41598_2019_50758_MOESM2_ESM.xlsx-ST6-Contributing_genes_in_downregulated_gene_sets_in_the_High-fat_fasted_condition
Caption: degree of lobular inflammation in the high-fat fasted condition (Fig. 2 and Supplementary Table **ST1**)  Supplementary Tables
Genes (38): CYP17A1, FMO1, CYP2R1, CRYZ, CBR1, CYP39A1, CYP2U1, FASN, HSD3B7, HSD11B1, CYB5R3, HSD17B4, CYP1A2, ALDH1L1, DHRS3, AKR1A1, CYP4B1, DLAT, BCKDHA, ALDH3A2, ALDH6A1, HPGD, ASPDH, FMO4, CYP2E1, IDH1, ENPP1, ALDH1A1, CRYL1, DCXR, ALDH7A1, ADH4, ENOX2, ENPP3, IDH2, ALDH4A1, BLVRB, AKR1D1

Column: 41598_2019_50758_MOESM2_ESM.xlsx-ST8-Supplementary_table_ST8_Contributing_genes_in_the_upregulated_metabolic_gene_sets_in_the_Chow_fasted_condition
Caption: degree of lobular inflammation in the high-fat fasted condition (Fig. 2 and Supplementary Table **ST1**)  Supplementary Tables
Genes (8): HEXA, GNS, GLB1, NAGLU, HPSE, HGSNAT, GUSB, IDS

Column: 41598_2019_50758_MOESM2_ESM.xlsx-ST8-Unnamed_6
Caption: degree of lobular inflammation in the high-fat fasted condition (Fig. 2 and Supplementary Table **ST1**)  Supplementary Tables
Genes (6): TAT, BCAT2, SDSL, GOT1, SDS, PAH

Column: 41598_2019_50758_MOESM2_ESM.xlsx-ST9-Supplementary_table_ST9_Contributing_genes_in_the_downregulated_metabolic_gene_sets_in_the_Chow_fasted_condition
Caption: degree of lobular inflammation in the high-fat fasted condition (Fig. 2 and Supplementary Table **ST1**)  Supplementary Tables
Genes (61): ZDHHC19, AGPAT1, ACSF3, PKLR, B3GALT1, HIBCH, ZDHHC13, SOAT2, ACSL6, GLO1, AASDHPPT, AACS, ACAT1, ACOT4, SPTLC2, B3GNT4, GCNT2, ELOVL5, ATAT1, SUCLG2, MCAT, ZDHHC21, ACLY, OXSM, HMGCR, SLC27A5, GTF3C4, ACACA, ACACB, NUDT7, ST3GAL4, CERS3, ST3GAL6, ACYP1, ZDHHC5, DLST, NAT2, ZDHHC11, FASN, NAT1, LDHD, CERS2, BAAT, ELOVL6, PDHB, ZDHHC2, DLD, PDHA1, ACOT11, ME1, ELOVL1, B4GALT1, LDHAL6B, SPTLC1, NAA15, ACSS2, ACSL3, ACOT8, KAT2B, ZDHHC15, LPGAT1

Column: 41598_2019_50758_MOESM2_ESM.xlsx-ST9-Unnamed_6
Caption: degree of lobular inflammation in the high-fat fasted condition (Fig. 2 and Supplementary Table **ST1**)  Supplementary Tables
Genes (50): SQLE, TM7SF2, MCAT, HADH, DHRS3, ACACA, ACO1, AOX1, HSD17B7, ACAT1, ECHDC1, LSS, LIPA, ACSS2, DLD, DHCR7, LDHAL6B, OXSM, ELOVL5, CYP51A1, MCEE, DHCR24, SDR16C5, RETSAT, HSD17B12, FASN, PDHB, RDH11, ACAT2, ELOVL6, IDH1, ACACB, ALDH1A1, RDH10, ACSL3, SDHA, SUCLG2, ACLY, RPE65, ACSL6, MLYCD, PCCB, MMUT, ADH4, HIBCH, PECR, SOAT2, PDHA1, SDHB, NSDHL
